Paper: PMC9133075
Source: Rummagene, which extracts columns of genes from supplementary tables. Genes are given as human symbols even where the study used another organism, and not in the table's order.

Column: 41598_2022_12782_MOESM2_ESM.docx-0-Samples_Gene; 41598_2022_Article_12782.nxml--Gene_symbol; 41598_2022_Article_12782.nxml--GeNorm; 41598_2022_Article_12782.nxml--NormFinder; 41598_2022_Article_12782.nxml--Bestkeeper; and 9 more
Caption: candidates. CRGs with more variable expression levels included L25 and PCKA. (Fig. 3, Table **S1**)  Supplementary Information 2
Genes (5): ARL8B GAPDH NAPRT PCK2 TUB
